Paper: PMC5024426
Gene lists read by software from the paper's tables and supplementary files (Rummagene). Names were converted to human gene symbols, whatever the organism studied; row order is not kept.

Column: 12885_2016_2762_MOESM2_ESM.docx-0-mRNA
Genes (9): AQP3, EMP3, KLF5, NCF2, RGCC, S100A2, SH2D5, SLC17A3, VGF

Column: 12885_2016_2762_MOESM2_ESM.docx-3-mRNA
Genes (10): ASB9, CFI, CPB2, GNMT, HP, IDNK, MIXL1, PGC, SERPINA11, SERPINA7

Column: 12885_2016_2762_MOESM2_ESM.docx-4-mRNA
Genes (8): APBB2, CCL2, GSDMA, HOXD9, IKBKE, MAP3K4, RGS9, SDR39U1

Column: 12885_2016_2762_MOESM2_ESM.docx-6-mRNA
Genes (10): APOB, CCPG1, CFH, HACD3, HPR, PCSK9, PDIA6, THRSP, UGT1A1, UGT1A8
